Source: Rummagene, which extracts columns of genes from supplementary tables. Genes are given as human symbols even where the study used another organism, and not in the table's order.

Genes (6): B3GALT4 HLA-DOA FBXO47 GABBR1 PPP1R18 RPH3AL
Column: kepi-11-01-1138195.nxml--Gene
Caption: the identified MVP genes above. The DMRs with the lowest P-values are listed in **Table 2**  The strongest DMRs when comparing INRG groupsB3GALT4KIAA1949DLX6ASHLA-DOAGABBR1MIR199A1RPH3ALFBXO47

Paper: PMC4846113
